Gene lists read by software from the paper's tables and supplementary files (Rummagene). Names were converted to human gene symbols, whatever the organism studied; row order is not kept.

Genes (22): BRCA1, BRCA2, CCNA2, CCNB1, CCND1, CCNE2, CDC25A, CDC25B, CDK1, CDK15, CDK2, CDK6, DCLK1, E2F2, FOXM1, GAPDH, MDC1, PARP1, PARP2, PLK1, XRCC1, XRCC2
Column: 41419_2021_4434_MOESM18_ESM.doc-0-Name; 41419_2021_4434_MOESM1_ESM.doc-1-Name
Caption: Total RNA in MDA-MB-**2**  Supplementary Table 2

Genes (208): ABL1, AKT1, AKT2, AKT3, ALK, ARAF, AXL, BLK, BMPR2, BRAF, BRSK1, BRSK2, BTK, CAMK1G, CAMK2B, CAMK2D, CAMK2G, CAMK4, CAMKK1, CAMKK2, CDC42BPG, CHEK1, CHEK2, CLK1, CLK2, CLK4, CSF1R, CSK, CSNK2A2, DAPK1, DAPK2, DCLK1, DCLK2, DDR1, DDR2, DMPK, DYRK1B, DYRK2, DYRK3, DYRK4, EGFR, EPHA1, EPHA2, EPHA3, EPHA4, EPHA5, EPHA6, EPHA7, EPHA8, EPHB1, EPHB2, EPHB3, EPHB4, FER, FGFR1, FGFR2, FGFR3, FGFR4, FGR, FLT3, FYN, GRK1, GRK2, GRK3, GRK4, GRK5, GRK6, GRK7, HASPIN, HCK, HIPK1, HIPK2, HIPK3, HIPK4, IGF1R, INSR, IRAK1, IRAK4, ITK, JAK1, JAK2, JAK3, KSR1, KSR2, LATS1, LATS2, LCK, LIMK1, LIMK2, LRRK2, LYN, MAK, MAP2K1, MAP2K2, MAP2K3, MAP2K4, MAP2K5, MAP2K6, MAP2K7, MAP3K1, MAP3K2, MAP3K21, MAP3K3, MAP3K6, MAPK10, MAPK3, MAPK8, MAPK9, MAPKAPK2, MAPKAPK3, MARK1, MARK3, MARK4, MAST3, MASTL, MELK, MKNK1, MKNK2, MUSK, MYLK3, MYLK4, MYO3A, NEK1, NEK11, NEK2, NEK3, NEK4, NEK5, NEK6, NEK7, NEK9, NIM1K, NLK, NTRK1, NTRK2, NTRK3, PAK1, PAK2, PAK3, PAK4, PAK5, PAK6, PDGFRA, PDGFRB, PHKG1, PHKG2, PIM1, PIM2, PIM3, PLK1, PLK2, PLK3, PRKACB, PRKCD, PRKCG, PRKX, PTK2B, PTK6, RAF1, RET, RIPK4, ROCK1, ROCK2, RPS6KA1, RPS6KA2, RPS6KA3, RPS6KA6, SBK1, SGK1, SGK2, SIK1, SIK2, SIK3, SNRK, SRMS, SRPK1, SRPK2, STK11, STK16, STK26, STK33, SYK, TAOK1, TBK1, TEC, TESK1, TESK2, TGFBR2, TLK1, TLK2, TNIK, TNK1, TNK2, TSSK2, TTBK1, TTBK2, TXK, TYK2, ULK1, ULK2, ULK3, VRK1, VRK2, WEE1, WNK1, WNK2, WNK3, ZAP70
Column: 41419_2021_4434_MOESM19_ESM.doc-0-Kinase; 41419_2021_4434_MOESM1_ESM.doc-2-Kinase
Caption: FDI-6 is a small-molecular inhibitor of FOXM1 selected by high-throughput screening [**3**]  Supplementary Table 3

Genes (308): ACP7, ADAMTS15, ADAMTS6, ADAMTSL4, ADD2, AFAP1L2, AFF3, AKR1B10, ALOXE3, ANGPT1, ANGPTL4, ANXA3, ANXA8, AOX1, APOL6, ARG2, ARHGAP29, ARHGAP30, ARHGDIB, ARHGEF6, ARNT2, ARVCF, ASB2, ASPM, ATP1A3, ATP6V0D2, AUNIP, B3GALT5, BEST3, BEX2, BIVM-ERCC5, BMF, BRI3BP, BRIP1, C6orf141, CAMK1D, CARD10, CCBE1, CCNA1, CCNE2, CD22, CDC42EP5, CDCA7, CDH4, CDK15, CDKL2, CDKN1C, CDKN3, CDT1, CEACAM1, CEACAM6, CELF2, CEMIP, CEMP1, CENPA, CFAP251, CGN, CHMP4C, CHRNB1, CLDN1, CLIC5, CLSPN, COL17A1, COL5A2, CP, CPEB3, CPNE5, CREB3L3, CRLF2, CSF2, CST1, CTSE, CUZD1, CXCL2, CXCL8, CXXC5, CYP1A1, CYP1B1, CYP24A1, DCLK1, DENND2A, DFFB, DGKA, DHRS2, DHRS3, DSCC1, DTL, DUSP8, DZIP3, E2F1, E2F2, ECSCR, EDN1, EFEMP1, ENO3, ENTREP1, ESRP1, EXOC6, EXPH5, FABP4, FAM111B, FAM117B, FAM86B1, FANCB, FBLN1, FGD4, FGF1, FHOD1, FILIP1L, FLI1, FOXO3B, FOXQ1, FPR1, FRMD5, FRRS1, FSD2, FZD7, GADD45A, GAS2L3, GBP1, GBP4, GEM, GFPT2, GINS2, GJB2, GJB3, GLIPR2, GPR153, GPR65, GPR68, GPRC5A, GPRIN1, GRIK2, HAS2, HCN4, HEYL, HHAT, HKDC1, HSBP1L1, HSF2BP, HSPA8, IGFBP1, IL12A, IL1A, IL2RG, IL6R, IL7R, INAVA, ISM1, ITGAE, KCNJ12, KCNK1, KCNN3, KCNQ4, KCP, KISS1, KLHL29, L3MBTL3, LETM2, LIG1, LMNB1, LONRF3, LRP5, LRRC20, LRRC49, MAB21L3, MALL, MAMDC4, MAP1LC3B, MAP2, MARCHF4, MATN2, MB, MCM10, MCM3, MCM4, MCM5, MCM6, MCM7, MDFI, MEGF6, MMP1, MMP15, MOXD1, MPZL2, MTMR11, MUC4, MUC5AC, MUC5B, MYB, MYEF2, MYO16, MYO5B, MYO7A, MYO7B, NCF2, NEK2, NEURL3, NFATC2, NGF, NLGN1, NPR3, NUDT17, OASL, ORC1, OSBP2, OSGEPL1, OSR2, OTUB2, PARD6B, PASK, PCNA, PDE7B, PDK4, PDXP, PEAR1, PFKFB4, PGAP3, PIK3C2B, PIMREG, PKIB, PKNOX2, PLCB4, PLEKHG4B, PLEKHS1, PLK1, POLD1, POLE2, PORCN, PPCDC, PRIM1, PRR11, PSG4, PTCH1, PTPRH, PTX3, QPCTL, RAB11FIP4, RASD2, RASGRF1, RELN, RGS7, RIBC2, RIMS2, RIPOR3, RND1, S100A3, SCHIP1, SCUBE1, SECTM1, SEMA3A, SEMA3E, SENP8, SERPINB2, SH2D2A, SH2D5, SHISA2, SHISAL1, SLCO1B3, SLX1A, SLX9, SMIM11, SPATA31H1, SSTR2, ST14, ST6GALNAC5, STX11, SYNE1, SYT2, TAFA2, TAGLN, TBC1D8, TEDC2, TFAP2C, TLR5, TLR9, TMC8, TMEM184A, TMEM236, TMEM71, TNC, TNFAIP6, TNFRSF10D, TNFSF10, TNFSF15, TONSL, TP73, TRIM62, TRPV2, TSPAN2, UHRF1, UMPS, UPP1, USP44, VEPH1, VIPR1, VXN, WDR76, WT1, XKR3, ZBTB20, ZC3H6, ZMAT1, ZNF488, ZNF519, ZNF703, ZNF792, ZNF804A
Column: 41419_2021_4434_MOESM20_ESM.doc-0-ID; 41419_2021_4434_MOESM1_ESM.doc-3-ID
Caption: of FDI-6, Olaparib and their combination on total gene expression in MDA-MB-231 cells (Fig. **4**)  Supplementary Table 4

Genes (308): ACP7, ADAMTS15, ADAMTS6, ADAMTSL4, ADD2, AFAP1L2, AFF3, AKR1B10, ALOXE3, ANGPT1, ANGPTL4, ANXA3, ANXA8, AOX1, APOL6, ARG2, ARHGAP11B, ARHGAP29, ARHGAP30, ARHGDIB, ARHGEF6, ARNT2, ARVCF, ASB2, ASPM, ATP1A3, ATP6V0D2, AUNIP, B3GALT5, BEST3, BEX2, BIVM-ERCC5, BMF, BRI3BP, BRIP1, C6orf141, CAMK1D, CARD10, CCBE1, CCNA1, CCNE2, CD22, CDC42EP5, CDCA7, CDH4, CDK15, CDKL2, CDKN1C, CDKN3, CDT1, CEACAM1, CEACAM6, CELF2, CEMIP, CEMP1, CENPA, CFAP251, CGN, CHMP4C, CHRNB1, CLDN1, CLIC5, CLSPN, COL17A1, COL5A2, CP, CPEB3, CPNE5, CREB3L3, CRLF2, CSF2, CST1, CTSE, CUZD1, CXCL2, CXCL8, CXXC5, CYP1A1, CYP1B1, CYP24A1, DCLK1, DENND2A, DFFB, DGKA, DHRS2, DHRS3, DSCC1, DTL, DUSP8, DZIP3, E2F1, E2F2, ECSCR, EDN1, EFEMP1, ENO3, ENTREP1, ESRP1, EXOC6, EXPH5, FABP4, FAM111B, FAM117B, FAM86B1, FANCB, FBLN1, FGD4, FGF1, FHOD1, FILIP1L, FLI1, FOXO3B, FOXQ1, FPR1, FRMD5, FRRS1, FSD2, FZD7, GADD45A, GAS2L3, GBP1, GBP4, GEM, GFPT2, GINS2, GJB2, GJB3, GLIPR2, GPR153, GPR65, GPR68, GPRC5A, GPRIN1, GRIK2, HAS2, HCN4, HEYL, HHAT, HKDC1, HSBP1L1, HSF2BP, HSPA8, IGFBP1, IL12A, IL1A, IL2RG, IL6R, IL7R, INAVA, ISM1, ITGAE, KCNJ12, KCNK1, KCNN3, KCNQ4, KCP, KISS1, KLHL29, L3MBTL3, LETM2, LIG1, LMNB1, LONRF3, LRP5, LRRC20, LRRC49, MAB21L3, MALL, MAMDC4, MAP1LC3B, MAP2, MATN2, MB, MCM10, MCM3, MCM4, MCM5, MCM6, MCM7, MDFI, MEGF6, MMP1, MMP15, MOXD1, MPZL2, MTMR11, MUC4, MUC5AC, MUC5B, MYB, MYEF2, MYO16, MYO5B, MYO7A, MYO7B, NCF2, NEK2, NEURL3, NFATC2, NGF, NLGN1, NPR3, NUDT17, OASL, ORC1, OSBP2, OSGEPL1, OSR2, OTUB2, PARD6B, PASK, PCNA, PDE7B, PDK4, PDXP, PEAR1, PFKFB4, PGAP3, PIK3C2B, PIMREG, PKIB, PKNOX2, PLCB4, PLEKHG4B, PLEKHS1, PLK1, POLD1, POLE2, PORCN, PPCDC, PRIM1, PRR11, PSG4, PTCH1, PTPRH, PTX3, QPCTL, RAB11FIP4, RASD2, RASGRF1, RELN, RGS7, RIBC2, RIMS2, RIPOR3, RND1, S100A3, SCHIP1, SCUBE1, SECTM1, SEMA3A, SEMA3E, SENP8, SERPINB2, SH2D2A, SH2D5, SHISA2, SHISAL1, SLCO1B3, SLX1A, SLX9, SMIM11, SPATA31H1, SSTR2, ST14, ST6GALNAC5, STX11, SYNE1, SYT2, TAFA2, TAGLN, TBC1D8, TEDC2, TFAP2C, TLR5, TLR9, TMC8, TMEM184A, TMEM236, TMEM71, TNC, TNFAIP6, TNFRSF10D, TNFSF10, TNFSF15, TONSL, TP73, TRIM62, TRPV2, TSPAN2, UHRF1, UMPS, UPP1, USP44, VEPH1, VIPR1, VXN, WDR76, WT1, XKR3, ZBTB20, ZC3H6, ZMAT1, ZNF488, ZNF519, ZNF703, ZNF792, ZNF804A
Column: 41419_2021_4434_MOESM20_ESM.doc-0-Symbol; 41419_2021_4434_MOESM1_ESM.doc-3-Symbol
Caption: of FDI-6, Olaparib and their combination on total gene expression in MDA-MB-231 cells (Fig. **4**)  Supplementary Table 4

Genes (81): ABCA7, ABI3BP, AKAP5, APLP1, ARHGAP30, ATP6V0D2, ATXN1, B3GALT5, BAMBI, BRI3BP, CALHM3, CCNE2, CDKN1C, CEACAM5, CEACAM6, CEMP1, CHRNA5, CLSPN, COL1A2, COL3A1, CTF1, DDX60, DSCC1, E2F2, EGR1, ESCO2, ESM1, FAM111B, FANCB, FBXW10, FBXW10B, FCMR, FGFBP3, FOXD4, GBP4, GEMIN6, HLA-DRA, ID2, IFI44, IFIT1, IFIT2, IL24, ISG15, KCNK1, KLHDC7B, KRT86, MAGIX, MAL2, MATN2, MUC5AC, NME1-NME2, NPIPA7, NUDT18, OASL, ORC1, OTULINL, PCDH7, PCDHGA2, PDE2A, PDGFD, PLA2G4B, PRIM1, PSG2, RAB9B, RAPGEF5, REEP1, RFC3, S100A3, SCNN1A, SERPINB7, SLC28A3, SLC4A4, SPATA24, SSTR2, TIE1, TNFRSF10D, VCAN, ZNF524, ZNF775, ZNF850, ZSCAN31
Column: 41419_2021_4434_MOESM1_ESM.doc-4-ID; 41419_2021_4434_MOESM21_ESM.doc-0-ID
Caption: with protein were blocked with 5% (w/v) skim milk, incubated with primary antibody in **Supplementary Materials**  Supplementary information

Genes (83): ABCA7, ABI3BP, AKAP5, APLP1, ARHGAP11B, ARHGAP30, ATP6V0D2, ATXN1, B3GALT5, BAMBI, BORCS8-MEF2B, BRI3BP, CALHM3, CCNE2, CDKN1C, CEACAM5, CEACAM6, CEMP1, CHRNA5, CLSPN, COL1A2, COL3A1, CTF1, DDX60, DSCC1, E2F2, EGR1, ESCO2, ESM1, FAM111B, FANCB, FBXW10, FBXW10B, FCMR, FGFBP3, FOXD4, GBP4, GEMIN6, HLA-DRA, ID2, IFI44, IFIT1, IFIT2, IL24, ISG15, KCNK1, KLHDC7B, KRT86, MAGIX, MAL2, MATN2, MUC5AC, NME1-NME2, NPIPA7, NUDT18, OASL, ORC1, OTULINL, PCDH7, PCDHGA2, PDE2A, PDGFD, PLA2G4B, PRIM1, PSG2, RAB9B, RAPGEF5, REEP1, RFC3, S100A3, SCNN1A, SERPINB7, SLC28A3, SLC4A4, SPATA24, SSTR2, TIE1, TNFRSF10D, VCAN, ZNF524, ZNF775, ZNF850, ZSCAN31
Column: 41419_2021_4434_MOESM1_ESM.doc-4-Symbol; 41419_2021_4434_MOESM21_ESM.doc-0-Symbol
Caption: with protein were blocked with 5% (w/v) skim milk, incubated with primary antibody in **Supplementary Materials**  Supplementary information

Genes (377): A2M, ABCA7, ABCC3, ACOX2, ADAMTS1, ADAMTS9, ADD2, ADGRF1, ADGRF4, AFAP1L2, AKAP12, AKAP5, AKNA, AKR1B10, AKR1C1, ALDH1A1, ALDH1A3, ALG13, AMIGO3, ANGPTL4, ANOS1, ANXA10, ANXA8, APLP1, APOA1, ARG2, ARMH4, ATP6V0D2, ATXN1, AUNIP, B3GALT5, BAMBI, BARD1, BCL2A1, BLM, BMPER, BRI3BP, BRIP1, C10orf90, CALHM3, CAMKMT, CASP1, CCNA1, CCNE2, CD83, CDC25A, CDC42BPG, CDC42EP1, CDC6, CDCA7, CDH4, CDK15, CDK2AP2, CDKL2, CDKN1C, CDT1, CEACAM6, CEBPD, CEMIP, CEMP1, CFAP20DC, CFH, CHI3L1, CIMAP1B, CLDN1, CLIP3, CLSPN, CNKSR1, CNPY4, COL12A1, COL5A2, COL8A1, CPA4, CPE, CPM, CRYBG1, CTF1, CTSE, CTSS, CYP1A1, CYP1B1, CYSRT1, DAPK1, DCLK1, DEPTOR, DHRS1, DHRS2, DHX58, DLX2, DMGDH, DNA2, DNAJC6, DNHD1, DONSON, DPP4, DRAXIN, DSCC1, DTL, DUSP8, E2F1, E2F2, E2F8, EEFSEC, EID2B, EME1, ENO3, ENPP2, ENTPD3, EPSTI1, ERCC6L, ESCO2, ESM1, ESRP1, EXO1, EXOC6, F2RL1, F2RL2, FAM111A, FAM111B, FAM86B1, FANCB, FANCD2, FANCL, FBLN1, FBXO39, FBXW10, FBXW10B, FCHO1, FER1L6, FILIP1L, FNDC4, FOLR3, FOXQ1, FRMD5, GAS2L3, GBP4, GDF15, GEM, GFAP, GGT5, GIMAP2, GIMAP8, GINS1, GINS2, GINS4, GJB2, GLYCTK, GNG2, GOLGA6L9, GPR137C, GPR153, GPR68, GPRC5B, GPRIN1, GRAMD4, GRIK4, GTPBP2, H1-0, H2AC6, H2BC4, H2BC5, H4C8, HASPIN, HCN4, HSBP1L1, HSPA8, HSPB6, HSPE1-MOB4, IFIT1, IFIT2, IFNAR2-IL10RB, IGFBP1, IGSF10, IL1B, IL23A, INHBE, ISG15, ITGA1, ITGB3, ITGB4, KCNE1, KCNK1, KCNN3, KCP, KDM6B, KLHDC7B, KLHL29, KRCC1, KREMEN2, KRT17, KRT80, KRT86, KRTAP2-3, L3MBTL3, LAMP3, LCAT, LETM2, LIMS2, LMOD1, LOC102724334, LOC728392, LPXN, LRRC49, MALL, MAMDC4, MAP2, MAPK3, MBD5, MBNL3, MCM10, MCM3, MCM4, MCM5, MCM6, MDFI, MEGF11, MGAT5B, MMP1, MMP14, MMP15, MMP3, MPZL2, MSH2, MTSS2, MUC1, MUC13, MUC5AC, MUC5B, MYB, MYO5B, MYO7B, NAV1, NECAB2, NEURL3, NGF, NLGN1, NUDT17, NUDT18, NUTM2E, OASL, ORC1, OSBP2, OTUB2, P2RY8, PAPPA, PAQR6, PAQR8, PCDHB12, PCDHGA10, PCDHGA2, PCDHGA5, PCDHGB7, PCDHGC4, PCED1B, PCNA, PDGFB, PDXP, PEAR1, PER2, PHYHD1, PLCXD1, PLEKHG4B, PMF1-BGLAP, PNPLA1, POLE2, POP5, PORCN, POU6F1, PPP1R3F, PRDM1, PRIM1, PTCH2, PTX3, RAB39A, RAB40A, RAD51, RASD2, RASGRF1, RASIP1, RBPMS, REEP1, RFC3, RFX3, RGS7, RHEBL1, RHOJ, RIBC2, RIMS2, RMI2, RRM2, S100A3, SAA2-SAA4, SALL4, SCG2, SCG5, SCNN1A, SECTM1, SELENOP, SEMA3A, SEMA3E, SERPINA9, SERPINB2, SERPINB4, SERPINB7, SERPINE1, SH2D5, SHISA2, SLC15A1, SLC16A6, SLC39A4, SLC4A4, SLX1A, SLX9, SPACDR, SPATA1, SPP1, SREBF1, SSPN, SSTR2, ST14, ST3GAL5, STAC, STC2, SYNE1, SYNPO, SYTL1, TBC1D12, TBX18, TCN2, TEDC2, TF, TFPI2, THBS1, TICAM2, TIPARP, TM4SF20, TMC8, TMEFF1, TMEM129, TMEM184A, TMEM220, TMEM71, TNC, TNFRSF10D, TNFSF10, TNIK, TPSB2, TRIB3, TRIML2, TRPV2, UHRF1, UMPS, UQCC5, VCAN, VEGFD, VEPH1, VIPR1, VXN, WDR76, WNT10A, WNT7B, XRCC2, ZBED3, ZBTB20, ZBTB42, ZC3H6, ZHX2, ZMAT1, ZNF20, ZNF367, ZNF385C, ZNF519, ZNF530, ZNF792, ZNF850, ZNF878, ZNG1F
Column: 41419_2021_4434_MOESM1_ESM.doc-5-ID; 41419_2021_4434_MOESM22_ESM.doc-0-ID
Caption: with protein were blocked with 5% (w/v) skim milk, incubated with primary antibody in **Supplementary Materials**  Supplementary information

Genes (376): A2M, ABCA7, ABCC3, ACOX2, ADAMTS1, ADAMTS9, ADD2, ADGRF1, ADGRF4, AFAP1L2, AKAP12, AKAP5, AKNA, AKR1B10, AKR1C1, ALDH1A1, ALDH1A3, ALG13, AMIGO3, ANGPTL4, ANOS1, ANXA10, ANXA8, APLP1, APOA1, ARG2, ARHGAP11B, ARMH4, ATP6V0D2, ATXN1, AUNIP, B3GALT5, BAMBI, BARD1, BCL2A1, BLM, BMPER, BRI3BP, BRIP1, C10orf90, CALHM3, CAMKMT, CASP1, CCNA1, CCNE2, CD83, CDC25A, CDC42BPG, CDC42EP1, CDC6, CDCA7, CDH4, CDK15, CDK2AP2, CDKL2, CDKN1C, CDT1, CEACAM6, CEBPD, CEMIP, CEMP1, CFAP20DC, CFH, CHI3L1, CIMAP1B, CLDN1, CLIP3, CLSPN, CNKSR1, CNPY4, COL12A1, COL5A2, COL8A1, CPA4, CPE, CPM, CRYBG1, CTF1, CTSE, CTSS, CYP1A1, CYP1B1, CYSRT1, DAPK1, DCLK1, DEPTOR, DHRS1, DHRS2, DHX58, DLX2, DMGDH, DNA2, DNAJC6, DNHD1, DONSON, DPP4, DRAXIN, DSCC1, DTL, DUSP8, E2F1, E2F2, E2F8, EEFSEC, EID2B, EME1, ENO3, ENPP2, ENTPD3, EPSTI1, ERCC6L, ESCO2, ESM1, ESRP1, EXO1, EXOC6, F2RL1, F2RL2, FAM111A, FAM111B, FAM86B1, FANCB, FANCD2, FANCL, FBLN1, FBXO39, FBXW10, FBXW10B, FCHO1, FER1L6, FILIP1L, FNDC4, FOLR3, FOXQ1, FRMD5, GAS2L3, GBP4, GDF15, GEM, GFAP, GGT5, GIMAP2, GIMAP8, GINS1, GINS2, GINS4, GJB2, GLYCTK, GNG2, GOLGA6L9, GPR137C, GPR153, GPR68, GPRC5B, GPRIN1, GRAMD4, GRIK4, GTPBP2, H1-0, H2AC19, H2AC6, H2BC5, H4C8, HASPIN, HCN4, HSBP1L1, HSPA8, HSPB6, HSPE1-MOB4, IFIT1, IFIT2, IGFBP1, IGSF10, IL1B, IL23A, INHBE, ISG15, ITGA1, ITGB3, ITGB4, KCNE1, KCNK1, KCNN3, KCP, KDM6B, KLHDC7B, KLHL29, KRCC1, KREMEN2, KRT17, KRT80, KRT86, KRTAP2-3, L3MBTL3, LAMP3, LCAT, LETM2, LIMS2, LMOD1, LPXN, LRRC49, MALL, MAMDC4, MAP2, MAPK3, MBD5, MBNL3, MCM10, MCM3, MCM4, MCM5, MCM6, MDFI, MEGF11, MGAT5B, MMP1, MMP14, MMP15, MMP3, MPZL2, MSH2, MT-ATP8, MTSS2, MUC1, MUC13, MUC5AC, MUC5B, MYB, MYO5B, MYO7B, NAV1, NECAB2, NEURL3, NGF, NLGN1, NUDT17, NUDT18, NUTM2E, OASL, ORC1, OSBP2, OTUB2, P2RY8, PAPPA, PAQR6, PAQR8, PCDHB12, PCDHGA10, PCDHGA2, PCDHGA5, PCDHGB7, PCDHGC4, PCED1B, PCNA, PDGFB, PDXP, PEAR1, PER2, PHYHD1, PLCXD1, PLEKHG4B, PMF1-BGLAP, PNPLA1, POLE2, POP5, PORCN, POU6F1, PPP1R3F, PRDM1, PRIM1, PTCH2, PTX3, RAB39A, RAB40A, RAD51, RASD2, RASGRF1, RASIP1, RBPMS, REEP1, RFC3, RFX3, RGS7, RHEBL1, RHOJ, RIBC2, RIMS2, RMI2, RRM2, S100A3, SAA2-SAA4, SALL4, SCG2, SCG5, SCNN1A, SECTM1, SELENOP, SEMA3A, SEMA3E, SERPINA9, SERPINB2, SERPINB4, SERPINB7, SERPINE1, SH2D5, SHISA2, SLC15A1, SLC16A6, SLC39A4, SLC4A4, SLX1A, SLX9, SPACDR, SPATA1, SPP1, SREBF1, SSPN, SSTR2, ST14, ST3GAL5, STAC, STC2, SYNE1, SYNPO, SYTL1, TBC1D12, TBX18, TCN2, TEDC2, TF, TFPI2, THBS1, TICAM2, TIPARP, TM4SF20, TMC8, TMEFF1, TMEM129, TMEM184A, TMEM220, TMEM71, TNC, TNFRSF10D, TNFSF10, TNIK, TPSB2, TRIB3, TRIML2, TRPV2, UHRF1, UMPS, UQCC5, VCAN, VEGFD, VEPH1, VIPR1, VXN, WDR76, WNT10A, WNT7B, XRCC2, ZBED3, ZBTB20, ZBTB42, ZC3H6, ZHX2, ZMAT1, ZNF20, ZNF367, ZNF385C, ZNF519, ZNF530, ZNF792, ZNF850, ZNF878, ZNG1F
Column: 41419_2021_4434_MOESM1_ESM.doc-5-Symbol; 41419_2021_4434_MOESM22_ESM.doc-0-Symbol
Caption: with protein were blocked with 5% (w/v) skim milk, incubated with primary antibody in **Supplementary Materials**  Supplementary information

Paper: PMC8654856
